Paper: PMC11972312
Gene lists read by software from the paper's tables and supplementary files (Rummagene). Names were converted to human gene symbols, whatever the organism studied; row order is not kept.

Column: 42003_2025_Article_8001.nxml-Table_1-Unnamed_2
Genes (5): TAF1B, DMRT1, IL17A, SOX5, TJP1
